Gene lists read by software from the paper's tables and supplementary files (Rummagene). Names were converted to human gene symbols, whatever the organism studied; row order is not kept.

Genes (15): B3GALNT2 SLAMF8 CERS6 SLC39A11 FANCC ARHGAP26 DZIP3 C2CD5 MATN2 CIP2A EIF2AK3 SLC25A24 SDHAF3 DOCK10 KCND3
Column: 41598_2017_Article_1793.nxml--AGE
Caption: with 25 unique to de novo CNVs (Fig. 2). The highest number of genes (**1**)  List of genes overlapping genomic positions with de novo AGE or FIBRO array CNVsCELF4DAXXELMOD1MIR2376PFDN6RGL2SLC25A21TAPBPWDR46

Genes (8): PFDN6 CELF4 DAXX WDR46 TAPBP ELMOD1 SLC25A21 RGL2
Column: 41598_2017_Article_1793.nxml--FIBRO

Genes (30): SAP30L DOCK10 ARHGAP26 CENPP TRPC4 GNAQ CERS6 SLAMF8 FANCC TOP1 GTF2E2 AQP9 TMEM213 PSMD6 SLC39A11 EIF2AK3 B3GALNT2 NLGN1 EML6 C2CD5 SDHAF3 FSTL5 SIAH3 TUB KLHL1 NR3C1 NSG1 TBC1D1 MATN2 CTNNA3
Column: 41598_2017_1793_MOESM2_ESM.xls-Table_S2_-_in_vivo_AGE_CNV_list-Unnamed_10
Caption: dataset, as CNV-A1 to CNV-A218 for AGE and CNV-F1 to CNV-F85 for FIBRO (Tables **S2**)  Supplementary table S1-S6

Genes (22): AK5 KLHL1 SNX24 AMPH EXOC6B ELMOD1 PSMD6 CNIH3 CELF4 CTNNA3 SUFU SLC25A21 BBOX1 DHCR24 PTPRK SIAH3 LBH TMEM61 SHOC2 GNAQ GTF2E2 SCN1A
Column: 41598_2017_1793_MOESM2_ESM.xls-Table_S3in_vitro_FIBRO_CNV_list-Unnamed_10
Caption: dataset, as CNV-A1 to CNV-A218 for AGE and CNV-F1 to CNV-F85 for FIBRO (Tables **S2**)  Supplementary table S1-S6

Paper: PMC5431667
